Paper: PMC7982460
Source: Rummagene, which extracts columns of genes from supplementary tables. Genes are given as human symbols even where the study used another organism, and not in the table's order.

Column: fonc-11-640196.nxml--IRG_1
Caption: proportional hazards regression. There were significant differences in 69 IRGPs (p< 0.05) ( Supplementary **Table 1**)  Prognostic risk scoring model (PRSM) information including 16 immune-related gene pairs (IRGPs)SLAKLRB1SIRPGCIITAODF3BCXCR6TAGAPCXCL13TIGITAPOBEC3HSLFN5GZMMCLECL1CD7
Genes (14): NFAM1, DOCK2, LY9, FAM78A, ARHGAP25, CXCL13, TRIM22, TIGIT, IL2RB, APBB1IP, SLA, RHOH, SIGLEC10, PPP1R16B

Column: fonc-11-640196.nxml--IRG_2
Genes (13): CXCL13, CIMAP1B, SLFN5, CIITA, GZMM, CXCR6, SIRPG, KLRB1, SLA, CD7, TAGAP, APOBEC3H, TIGIT
